Paper: PMC3257577
Source: Rummagene, which extracts columns of genes from supplementary tables. Genes are given as human symbols even where the study used another organism, and not in the table's order.

Column: v1.xml-Table_1-Symbol
Genes (15): IL1A VEGFA IRF1 CCL2 TNF FOS ICAM1 EGR1 GREB1 BIRC3 CCL20 JUN GADD45A CSF2 CDKN1A
